Source: Rummagene, which extracts columns of genes from supplementary tables. Genes are given as human symbols even where the study used another organism, and not in the table's order.

Genes (131): E2F6, RUNX3, ZNF263, TCF7L2, SUZ12, TCF3, THAP1, PBX3, ELF1, E2F4, PML, MEF2C, HMGN3, IRF4, E2F1, ETS1, ZBTB7A, HSF1, RFX5, SP1, BCLAF1, HDAC1, HEY1, EGR1, NFE2, NANOG, SP4, GTF2B, HNF4A, SREBF2, SETDB1, POU5F1, NFIC, MYC, USF2, ZZZ3, BRCA1, PAX5, MBD4, NFYB, MAFF, ATF3, IRF1, ZNF143, CHD7, UBTF, JUN, CBX3, SIX5, POLR3A, HNF4G, TAF1, NFATC1, MYBL2, AR, CHD1, FOXA2, TCF12, RAD21, CHD2, REST, BDP1, HDAC6, MAFK, EBF1, STAT5A, SP2, BRF1, SMC3, POU2F2, BHLHE40, EZH2, CEBPB, SAP30, BACH1, PHF8, SRF, GTF2F1, STAT3, ZBTB33, IKZF1, RNF2, MAX, CTCF, ZNF384, NRF1, CEBPD, FOXM1, PRDM1, RXRA, ZEB1, JUND, FOSL1, ZC3H11A, MAZ, STAT2, SIRT6, FOS, GATA2, SREBF1, USF1, TBP, HCFC1, ATF2, ELK1, ELK4, NR2F2, GATA1, CREB1, TAF7, BCL3, TRIM28, TAL1, IRF3, STAT1, MTA3, SIN3A, MEF2A, BRF2, FOSL2, NFYA, MXI1, ZNF274, TEAD4, RBBP5, BCL11A, YY1, FOXA1, XRCC4, HDAC2, ZKSCAN1
Column: oncotarget-06-4816-s002.xlsx-Sheet1-TF; oncotarget-06-4816-s003.xlsx-Sheet1-TF
Caption: **Supplementary Table S3A**

Paper: PMC4467117
